Paper: PMC12584870
Source: Rummagene, which extracts columns of genes from supplementary tables. Genes are given as human symbols even where the study used another organism, and not in the table's order.

Column: CPR-58-e70036.nxml-TABLE_3-Name
Genes (8): GLS, GPX4, GPX1, MAP1LC3A, GCLC, GSDME, GAPDH, PARP1
